Source: Rummagene, which extracts columns of genes from supplementary tables. Genes are given as human symbols even where the study used another organism, and not in the table's order.

Genes (9): MAX, NF1, RET, SDHA, SDHAF2, SDHB, SDHC, SDHD, VHL
Column: 2590-7379-bio-44-s1-7152.nxml-Cuadro_2-Gen_mutado

Paper: PMC11346508
